Paper: PMC4982114 (part 2 of 3)
Gene lists read by software from the paper's tables and supplementary files (Rummagene). Names were converted to human gene symbols, whatever the organism studied; row order is not kept.

Column: 12885_2016_2597_MOESM9_ESM.xlsx-Table_S10D-Unnamed_1
Genes (494): AARSD1, ABCE1, ABCF2, ABHD6, ACTR3B, ACVR2B, ADAT3, ADGRA3, ADM2, ADSL, AEBP2, AGPAT5, AIMP1, AK4, ALG9, ALMS1, ALX1, APOO, ARHGDIG, ARID3C, ARL5A, ARL5B, ARL6IP6, ASB11, ASF1B, ASPM, ATIC, ATP5F1B, ATP6V0E2, AURKB, B3GNT5, B4GALT6, BEX3, BIRC5, BLM, BOP1, BPNT1, BRI3BP, BRWD3, BUB1B, CACYBP, CADM4, CBX3, CCDC85C, CCDC92, CCNB2, CCT6A, CCT7, CCT8, CDC20, CDC42EP1, CDC45, CDCA3, CDCA7L, CDCA8, CDH10, CDH19, CDK5, CDKL5, CDKN2A, CDKN3, CELA1, CELSR2, CENPA, CENPH, CENPI, CENPK, CENPN, CENPQ, CEP72, CEP83, CHAF1A, CHAF1B, CHCHD4, CISD1, CKAP2, CKS1B, CLCN3, CLDN4, CLSPN, CLSTN3, COL2A1, CSE1L, CSTB, CTH, CYB5R2, CYC1, DAZAP1, DBF4, DCLK2, DCTD, DDX39A, DEK, DEPDC5, DLEU7, DLGAP5, DNAJC2, DNAJC9, DNMT1, DNTTIP1, DOCK9, DST, DYRK3, ECT2, EEF1A1, EEF1D, EIF1AX, EIF2B3, EIF3B, EIF3H, EIF4A1, EIF4B, EIF5A, EME1, EMG1, ENY2, EPCAM, ERCC6L, ERH, ESCO2, EXOSC2, EXOSC3, EXOSC8, EZH2, FAM169A, FAM184B, FANCD2, FARSB, FASTKD4, FBXO2, FBXO44, FIGNL1, FOXL2, FOXM1, FTSJ3, FUBP1, G3BP1, GADD45GIP1, GAPDH, GAREM2, GART, GEMIN5, GEN1, GINS1, GINS2, GJC3, GLOD5, GMNN, GNL3L, GNPTAB, GOT2, GPATCH4, GPNMB, GPR156, GPR37, GPT2, GRTP1, GRWD1, GSR, H2AX, H2AZ1, H2AZ2, HAP1, HAT1, HCFC1, HELLS, HIPK2, HMX2, HNRNPA2B1, HNRNPAB, HNRNPD, HOXA4, HSP90AA1, HSPE1, IMMT, IMPG1, INSC, INTS4, IPO5, ITGA4, KARS1, KDM2B, KIF11, KIF20B, KIF22, KIF4A, KIT, KNL1, KNTC1, KPNB1, KRT18, L2HGDH, LARP1B, LARS1, LBR, LDHA, LPAR2, LPAR4, LRRC8B, LSM3, LSM4, LSM5, LTK, LYRM4, LYRM7, MACC1, MAD2L1, MAGEB18, MAGI1, MAGOH, MAL, MAP6D1, MARS2, MBOAT1, MCM3, MCM4, MDC1, ME2, MED27, MELK, MIF, MIPOL1, MIS18BP1, MLLT3, MMS22L, MNS1, MOGS, MOXD1, MPHOSPH10, MRPL12, MRPL15, MRPS35, MRPS7, MSH2, MSH6, MTAP, MTHFD2, MUTYH, MYBBP1A, MYBL2, NAA38, NACA, NAT10, NCALD, NCAPD3, NCAPG, NCAPG2, NCAPH, NCAPH2, NDC1, NDUFA12, NDUFAF2, NDUFAF4, NEK2, NELFA, NETO1, NETO2, NGEF, NHP2, NIPSNAP1, NR1H4, NRTN, NSD2, NSUN2, NUCKS1, NUP205, OIP5, OLA1, ONECUT2, P2RY10, PABPC4L, PAICS, PARD6B, PAXIP1, PCBP2, PCNA, PCYT1B, PDAP1, PDE4B, PDK1, PEG3, PFDN4, PFKL, PGK1, PHB1, PHB2, PHGDH, PHIP, PKM, PKMYT1, PLK1, PLK4, PMF1, PMPCB, PMVK, PNPT1, POC1A, POC1B, POLD1, POLE2, POLR1A, POLR2B, POLR2C, POU2F1, POU3F3, PPAN, PPIA, PPID, PPIF, PPIH, PPIL1, PPP1R3E, PPP1R8, PPP1R9A, PRDX3, PRIM2, PRPS1, PRTG, PSIP1, PTAR1, PTCD3, PTGES3, PTPN13, PTPN4, PWP1, PYCR3, RAB3IP, RAB6B, RACGAP1, RACK1, RAD51, RAD51AP1, RAD54B, RAD54L, RALGPS2, RAN, RARS2, RASL10A, RASL11A, RBBP7, RBL1, RBM3, RBMXL1, RCC1, RCC2, RELN, REPIN1, RFC1, RFC5, RFX6, RIC3, RIMKLA, RNASEH2B, RNF32, ROS1, RPA2, RPA3, RPL18, RPL18A, RPL22, RPL23A, RPL3, RPL37, RPL41, RPL7A, RPLP0, RPLP2, RPS16, RPS20, RPS27A, RPS4X, RPUSD2, RRM1, RRM2, RRP1B, RRP9, RUVBL1, SAAL1, SEC11C, SEMA3E, SET, SFPQ, SGO1, SHROOM2, SKA1, SKA2, SLAIN1, SLBP, SLC16A3, SLC1A3, SLC25A13, SLC30A4, SLC38A1, SLC68A1, SLF1, SMARCA5, SMC1A, SMC2, SMC4, SMPDL3B, SMS, SND1, SNRNP40, SNRPB, SNRPD1, SNRPD2, SNRPD3, SNRPE, SNRPG, SNU13, SNX30, SPC25, SRD5A1, SRSF1, SRSF2, SRSF3, SRSF7, SSC4D, SSRP1, ST18, STEAP1, STIP1, STMN1, STOML2, STRBP, STX3, SUB1, SUMF2, SUV39H1, SUZ12, SYCE2, SYMPK, SYNGR3, TAF1, TAF4B, TAFA2, TAMALIN, TARS1, TBL3, TCP1, TFRC, THG1L, TK1, TLX3, TMEM121, TMEM151A, TMEM169, TMEM39B, TMOD2, TMPRSS11F, TNIK, TOMM40, TOP2A, TOX, TPH2, TRIM37, TRIP13, TRMT11, TROAP, TRUB2, TSFM, TTC39A, TTK, TUBA1B, UBA2, UBE2C, UBE2S, UBE3D, UCHL3, UNC80, UTP18, VARS1, VGF, VPS13B, VRK1, WBP11, WDR12, WDR55, WDR75, WDR77, XK, XPO4, XTBD1, YDJC, YES1, YTHDC2, YWHAE, YY2, ZIC5, ZMYM3, ZMYND19, ZNF292, ZWILCH, ZWINT

Column: 12885_2016_2597_MOESM9_ESM.xlsx-Table_S10E-Unnamed_1
Genes (322): ABCG2, ACAA2, ACOD1, ACSF2, ACTN1, ADAMTS14, ADSS1, AHNAK, AKAP13, ANGPTL2, AP1G2, APOC1, ARG1, ARHGAP17, ARHGAP26, ARHGAP30, ARID5B, ARPC2, ARSK, ASB11, ATP2B2, ATP7A, BAIAP3, BATF2, BCL11B, BID, BIN3, BMP2K, BTG2, C1RL, C5AR2, CACNA1C, CACNB4, CAMP, CAMTA2, CAPN1, CAPZB, CASP4, CASP8, CAST, CCDC12, CCDC136, CCL17, CCL22, CCND2, CCR7, CD226, CD27, CD3D, CD3E, CD3G, CD44, CD5, CD6, CD82, CD8A, CD8B, CDH1, CDH6, CDK2AP2, CDK6, CDKL2, CDSN, CEACAM19, CELSR1, CEPT1, CFLAR, CHCHD10, CIB1, CISH, CLGN, CLSTN2, CMTM6, COL24A1, COL28A1, COL7A1, COMP, COQ10B, CRYBG3, CTLA4, CXCL10, CXCR6, CYTH1, DAXX, DDHD1, DDX60, DENND2D, DHRS9, DHX58, DIO2, DOCK4, DOK1, DTX3L, DUSP5, ELF1, ELL2, EMB, EPSTI1, ERO1B, ESD, EVL, FABP7, FAM107B, FBXO6, FGD6, FHOD1, FILIP1L, FNBP1, FRMD6, FSTL3, GAS7, GBP2, GBP6, GBP7, GIMAP1, GLUL, GNPDA1, GPATCH3, GPR108, GPR174, GPR55, GPR84, GPX1, GZMK, HAAO, HIVEP1, HPN, HPS3, HS6ST1, HS6ST2, HSD3B7, HSDL2, HTATIP2, HTR2A, ICOS, IDO1, IFIH1, IFIT1, IFNG, IKZF2, IL13RA2, IL1R2, IL27RA, IL2RA, IRAG2, IRAK4, IRF1, IRF2, ITGB3, ITPKB, ITPRIP, JAK1, JMJD8, KCNA3, KIAA1217, KIRREL1, KLF6, KLRC1, KLRC2, KMO, KRT7, KSR2, KYNU, LACTB, LAMP2, LASP1, LAT, LBH, LCK, LEF1, LEPROT, LGALS3, LGALS8, LIPN, LMO4, LTA, LTB4R, LTF, LXN, LYST, M6PR, MAN2A1, MAPK4, MASP1, MATK, MBNL3, MPO, MRGPRG, MTHFR, MTM1, MX2, MYH10, MYO18A, NAGA, NAGLU, NFE2, NFKB1, NFKB2, NHERF1, NHLRC3, NPPC, NRN1, NRXN3, NSD1, OAS2, OAS3, ORAI2, OSBPL9, PAPSS2, PARP9, PCED1B, PDCD1, PEDS1, PFKFB3, PGLYRP2, PHACTR2, PITPNM1, PIWIL2, PKN1, PLAUR, PLEKHF1, PLEKHH2, PLEKHN1, PLEKHO1, PML, PNP, PODNL1, PPM1H, PRCP, PRDX1, PRR15, PRSS35, PTGR1, PTPN1, RAI14, REL, RIPK3, RNF135, RNF149, RNF19B, RNPEP, ROGDI, RREB1, RSAD2, RTP4, S100A8, S100A9, S1PR3, SAMD9L, SAMHD1, SCML4, SDCBP, SEMA3A, SGMS2, SH3PXD2B, SLC17A6, SLC22A4, SLC25A20, SLC38A9, SLC48A1, SLC7A11, SMPD3, SNAI3, SOAT1, SOCS1, SOCS2, SORL1, SOX9, SPINT1, SSBP3, ST14, STAT1, STAT4, STAT6, STING1, STX11, STX4, STXBP2, SYN2, TAFA3, TAOK3, TAPBP, TARM1, TDO2, THEMIS, TIGIT, TIPE3, TLR3, TLR4, TMEM200A, TMPRSS4, TNFRSF11B, TNFRSF18, TNFRSF4, TNFSF11, TNFSF14, TNIP1, TNN, TNNI3, TOR3A, TPP1, TPSB2, TRAPPC6A, TRIM14, TRIM36, TRPV2, TSPAN33, TSPO, TYK2, UBALD1, UBASH3A, UBD, USP18, VASP, VILL, WNT2B, WNT6, ZBP1, ZBTB42, ZBTB7B, ZDHHC14, ZYX

Column: 12885_2016_2597_MOESM9_ESM.xlsx-Table_S10F-Unnamed_1
Genes (86): ADAMTS17, ADGRL3, ANGPTL6, APBB1, ARL2BP, ARMC6, ASTN1, AUTS2, B3GAT2, B4GALT2, BRINP2, BRINP3, CACNG7, CAPN6, CAPRIN2, CHDH, CNTNAP1, COL20A1, COXFA4, CSPG4, CTXN1, DNM3, DYNC2H1, DYNC2LI1, EGR1, FADS1, FAM161A, FANCL, FBN2, FBXL16, GAS2, GPR25, JAKMIP2, JRK, KCNJ10, LAGE3, LDHB, LRCH2, LRP11, LRRC4B, MAGED1, MAMLD1, MPP2, MTERF2, MTSS2, MVK, N4BP3, NME4, NMT2, OSBPL6, OVGP1, PCDHB11, PCDHGA6, PHPT1, PKIA, PRKD3, PTOV1, PWWP2A, RAB34, RANBP17, RFX3, RO60, RORC, SAXO6, SEMA6A, SFXN4, SH3D19, SLC22A17, SLC25A27, SLC2A12, SLC35B2, SLC52A1, SLC5A6, SOX12, ST3GAL6, SYBU, TAB1, TCP11L2, TM7SF2, TMEM132A, TSPAN12, TTBK1, TWNK, VASH1, VEGFA, ZFP41

Column: 12885_2016_2597_MOESM1_ESM.xlsx-Table_S1B-Unnamed_1
Genes (203): ABLIM1, ACAP1, ACTA2, ADAMTSL4, ADGRE1, ADGRF5, ADGRL1, ADGRL4, AFAP1L1, AGT, AK1, ALAS2, AMPD3, ANGPT1, ANGPTL7, ARL4D, ASPG, ATP13A4, AVIL, BCL6B, BDNF, BMP6, C1S, C3, CACNG7, CCBE1, CCDC3, CCL11, CCN4, CD36, CD40, CD93, CDC42EP3, CDH5, CDON, CHGA, CHST15, CHST2, CLCA1, CLDN5, CLEC12A, CLU, COL15A1, COL5A1, COLEC12, CP, CRABP1, CTHRC1, CTXN1, DBN1, DCLK1, DCN, DIO2, DLG2, DOCK10, DOCK6, DPT, EDN1, EFNA1, EFNA5, EMCN, ENPP2, EPHX1, F7, FAM110C, FAM13A, FAP, FBLN1, FBN1, FGD5, FGF10, FGF11, FGF7, FGFBP3, FLI1, FMO1, FMO2, FMO3, FOXRED2, GALNT13, GCHFR, GDNF, GFRA2, GHR, GIMAP4, GLI2, GPIHBP1, GPNMB, HIF3A, HMCN1, HMOX1, HTRA3, IGFBP7, IGSF10, IL33, IL33R, ISL1, ITGA9, ITIH2, ITIH5, JAM2, KCNF1, KCNJ2, KCNQ1, KDR, KIT, KY, L1CAM, LAMA4, LAMC2, LBP, LIMCH1, LPAR1, LRRC15, LUM, LY6S, MAP3K13, MARCO, MASP1, MATN2, MCAM, MEGF10, MEIS1, MEST, MGLL, MMP13, MMP19, MYH10, MYH14, MYLK, NAPSA, NDRG2, NDST3, NID2, NOS3, ONECUT2, OSMR, P2RY14, PDGFB, PDGFC, PECAM1, PHEX, PIEZO2, PIK3C2B, PIK3IP1, PIK3R1, PLA2R1, PLCE1, PLVAP, PPBP, PPL, PRG4, PRICKLE1, PRRG3, PTGFR, PTPN13, RCN3, ROBO4, S1PR1, SCARA5, SDK1, SEC16B, SELENBP1, SEMA3A, SEMA4G, SETBP1, SGK1, SIGLEC1, SLAMF9, SLC13A3, SLC5A5, SNAI2, SNED1, SORT1, SOX18, SOX4, SPEF1, SPOCK2, SPP1, SPRR1A, SSBP2, SSPN, STEAP4, SULF2, TAGLN, THBS1, THBS2, TIE1, TLL1, TMEM176A, TMEM176B, TMEM26, TNR, TNXB, TSPOAP1, TUBB2B, TUBB3, UCHL1, VASH1, VCAN, VLDLR, ZFPM2, ZHX3

Column: 12885_2016_2597_MOESM1_ESM.xlsx-Table_S1C-Unnamed_1
Genes (959): AASS, ABCA1, ABCA12, ABCC2, ABHD4, ABLIM1, ACACB, ACHE, ACOT11, ACOX3, ACSL3, ACVRL1, ADAM12, ADAM8, ADAMTS1, ADAMTS2, ADAMTS20, ADAMTSL1, ADAMTSL4, ADAMTSL5, ADCY9, ADGRD1, ADGRE1, ADGRL2, ADSS1, AFAP1L2, AGBL2, AGT, AK1, ALDH18A1, ALDH1A3, ALOX5AP, ALYREF, AMPD3, ANKRD11, ANP32B, ANP32E, ANPEP, AOX1, AP3M2, APBB1IP, APOD, APOE, ARG1, ARHGAP19, ARHGEF19, ARHGEF37, ARHGEF9, ARL4C, ARL6IP5, ARRB1, ARSA, ASNS, ASPM, ASRGL1, ASS1, ATAD2, ATAD5, ATF4, ATP10B, ATP1A3, ATP1B2, ATP6V0A2, ATP6V0D2, ATP9A, AURKB, B3GALT5, BARD1, BAZ1A, BCL2L1, BFSP2, BGN, BIRC5, BLM, BSCL2, BSG, BST2, BTG2, BUB1, C1QA, C1QB, C1QC, C1RL, C1S, C3AR1, C4B, C5AR1, CACYBP, CADM4, CALCRL, CALHM5, CAPG, CAPN5, CARS1, CASP12, CAV1, CBX2, CCDC34, CCDC92, CCL5, CCL7, CCN1, CCN5, CCNA2, CCNB1, CCNB2, CCND1, CCND2, CCND3, CCNG1, CCNJ, CCR2, CD151, CD37, CD53, CD5L, CD68, CD72, CD81, CD82, CD84, CDC25B, CDC25C, CDC42EP5, CDC45, CDC7, CDCA2, CDCA3, CDCA7, CDCA8, CDH10, CDK1, CDK18, CDKN1A, CDT1, CEBPA, CEBPG, CELA1, CENPA, CENPE, CENPF, CENPH, CENPL, CENPN, CENPQ, CENPW, CEP290, CEP55, CEP70, CEP83, CERCAM, CFAP100, CFI, CFP, CHAC1, CHADL, CHEK1, CHPF2, CHRNB4, CIT, CITED1, CKAP2L, CKS1B, CLCA1, CLEC3A, CLEC4D, CLEC6A, CLSPN, CLU, CMPK2, CMTM5, CNP, CNTLN, COL10A1, COL11A2, COL12A1, COL18A1, COL20A1, COL2A1, COL8A1, COLQ, COQ8B, CORO2B, COX7A1, COXFA4L2, CP, CPEB2, CPQ, CPT1C, CREBL2, CRLF1, CRYAB, CSAD, CST3, CST6, CTH, CTSA, CTSB, CTSD, CTSF, CTSH, CTSL, CTSO, CTSS, CTXN1, CXADR, CXCL14, CXCL16, CXXC5, CYB5R2, CYP39A1, CYP51A1, CYTH4, DBF4, DBP, DCBLD1, DCXR, DDIT4L, DDR1, DDR2, DDX10, DDX25, DDX60, DEF6, DEK, DEPDC1, DGKI, DHFR, DHRS3, DHX32, DHX58, DIS3, DKC1, DLGAP5, DMPK, DNA2, DNAJB13, DNAJC2, DNAJC21, DNMT1, DNMT3B, DNTTIP2, DOK7, DONSON, DPP7, DRAM1, DSCC1, DTNA, DUT, DVL2, DZIP3, E2F7, ECM1, ECT2, EDA2R, EEIG1, EFEMP1, EFHD2, EFNA5, EFR3B, EFS, EHD3, EIF2S2, ELF1, ELOVL6, EME1, EMILIN2, EMP3, ENDOD1, ENO2, ENPP5, ENPP6, EPHA3, EPHA7, EPHB6, EPHX1, ESCO2, ESPL1, ESPN, ETAA1, EVI2A, EXO1, EXOSC8, F13A1, FADS1, FAM107A, FAM174B, FAM178B, FAM81A, FANCA, FANCD2, FANCI, FBLIM1, FBLN2, FBXO5, FBXW9, FCGR2B, FCGRT, FDFT1, FDPS, FGF1, FGFRL1, FHDC1, FHIT, FHOD3, FIGNL1, FKBP14, FKBP3, FKBP7, FMO5, FMOD, FN1, FNBP1L, FNDC4, FOLR2, FOXC1, FURIN, FUS, FXYD1, FXYD3, FXYD5, FYB1, GALNS, GAR1, GAS6, GBA1, GCAT, GDPD5, GEN1, GFAP, GGT1, GHR, GINS1, GJC1, GLRX, GM2A, GMNN, GNG11, GNG4, GPC1, GPC6, GPNMB, GPR17, GPR37L1, GPSM2, GRAMD1B, GREM2, GRINA, GSDMC, GSTCD, GUCY2F, GYG1, H1-0, H1-10, H1-2, H2AC25, H2AC6, H2AZ1, H2BC21, HACD4, HAUS1, HAUS4, HAUS6, HCFC1R1, HCLS1, HDAC11, HEBP2, HELLS, HERC3, HERPUD1, HIRIP3, HK3, HLF, HMGB1, HMGB2, HMGB3, HMGCR, HMGCS2, HMGN2, HMGN5, HMMR, HNRNPA2B1, HNRNPA3, HNRNPD, HNRNPDL, HNRNPM, HOXA11, HOXD13, HRCT1, HS3ST1, HSD17B11, HSP90AA1, HTATSF1, HTRA3, HYAL1, IAH1, IDH2, IDI1, IFFO1, IFI27L1, IFI35, IFI44, IFIH1, IFIT1, IFIT3, IFITM3, IFT74, IGDCC4, IGF1, IGFBP5, IGSF3, IL18, IL3RA, IL4R, IL7R, INCENP, INPP5D, INSIG1, IP6K3, IQGAP2, IRF7, IRF9, IRGM, ISG15, ISLR, ITGB2, ITM2B, ITM2C, ITPR3, JAK3, JAM2, KCNJ13, KIF11, KIF14, KIF15, KIF18B, KIF20A, KIF20B, KIF22, KIF23, KIF2C, KIF4A, KLHL30, KNL1, KNTC1, KPNA2, L1CAM, LAPTM5, LARP7, LAT2, LBR, LDHD, LDLR, LGALS3, LGALS3BP, LGALS9, LGI4, LHFPL1, LHFPL2, LIF, LILRB3, LIMD2, LIMS2, LIN28B, LMNB1, LOX, LOXL1, LPIN1, LRG1, LRP1, LRP2BP, LRP8, LRRC15, LRRCC1, LRRN4CL, LRRTM2, LSM5, LSP1, LSS, LTBP2, LY6E, LYAR, MACROD1, MAD2L1, MAGOH, MAN2B2, MAP1LC3A, MAP6, MAPK11, MAPRE3, MASP1, MASTL, MATN1, MATN2, MATN4, MBP, MCM2, MCM3, MCM4, MCM5, MCM6, MCM7, MCM8, MCTP1, MDC1, MDGA1, MEGF6, MELK, MEX3A, MFAP5, MFGE8, MGAT4A, MGLL, MGST1, MICAL2, MICALL2, MIGA2, MIS18BP1, MKI67, MLF1, MLPH, MMP12, MMP15, MMP2, MMS22L, MNS1, MOCOS, MOGAT1, MPEG1, MPHOSPH10, MPZ, MRC1, MRGPRF, MS4A7, MSMO1, MTBP, MTHFD2, MTSS1, MVP, MX2, MXD3, MXD4, MXRA8, MYBL2, MYEF2, MYF6, MYLIP, MYO1F, MYOF, NAP1L1, NASP, NAT9, NBL1, NCALD, NCAM1, NCAPD2, NCAPD3, NCAPG, NCAPG2, NCAPH, NCF1, NCKAP1L, NDC80, NDRG2, NDRG4, NEK2, NET1, NEXN, NFAM1, NFXL1, NIBAN2, NIPAL3, NKAIN1, NKAIN2, NLRP10, NLRX1, NMRAL1, NOD1, NOL7, NOP58, NPM1, NPR2, NR1D1, NR4A3, NTRK3, NUCLEOLIN, NUDT18, NUDT21, NUDT22, NUF2, NUP210, NUP43, NUSAP1, OAS2, OAS3, OASL, OLFML1, ORC2, ORC6, OSBPL5, OSMR, OTOS, P2RX3, PAFAH2, PAK3, PALM2AKAP2, PAPSS2, PAQR7, PAQR8, PARP10, PARP12, PARP14, PARP3, PARP9, PBK, PCDHB14, PCDHB9, PCF11, PCK2, PCNA, PCOLCE, PCSK9, PDE1B, PDP2, PDRG1, PDZD4, PDZK1IP1, PDZRN3, PHACTR1, PHF10, PHF19, PHGDH, PHLDA3, PHLDB1, PHLDB3, PHYHD1, PHYHIPL, PIF1, PIK3AP1, PIK3IP1, PIMREG, PINK1, PITRM1, PKMYT1, PKP2, PLA2G15, PLA2G3, PLA2G7, PLAAT3, PLAT, PLAU, PLD3, PLD4, PLEK, PLEKHB1, PLEKHB2, PLEKHG1, PLK4, PLOD1, PLSCR2, PLTP, PLXDC2, PMEPA1, PMF1, PMM1, PMP2, PMP22, PMVK, PNPLA3, PNPLA7, POLA1, POLD4, POLE, POLE2, POLQ, PPIG, PRC1, PRELP, PREX2, PRIM1, PRNP, PROS1, PRPF38B, PRPF40A, PRR11, PSAT1, PSIP1, PSMC3IP, PSPC1, PSPH, PSTPIP1, PTGDS, PTGFRN, PTK2B, PTP4A3, PTRH1, PYCR1, PYGL, RAB11FIP5, RAB17, RAB39B, RAB5B, RACGAP1, RAD18, RAD51AP1, RAD54B, RANBP1, RARB, RARRES2, RASL10B, RBL1, RBM25, RBM39, RBMS3, RBMX, RECQL4, RFC4, RFLNA, RGMB, RGS16, RGS8, RHOD, RIF1, RIGI, RNASE4, RNASEH2B, RNF128, RPS6KA6, RRM1, RSAD2, RSRC2, RTKN2, RTP4, S100A1, S100A11, S100A13, S100A6, S100B, SAMD9L, SARNP, SASS6, SCAMP1, SCARA3, SCARB2, SCARF1, SCLT1, SCML4, SCN1B, SCRG1, SDAD1, SDC3, SDC4, SDSL, SEC14L2, SELENOM, SELENOP, SELENOW, SELPLG, SEMA4G, SEPTIN11, SEPTIN5, SERP2, SERPINB9, SERPINE1, SERPINE2, SERPING1, SESN3, SFPQ, SFRP2, SGO1, SGO2, SH3BP4, SHCBP1, SHISA4, SHISA5, SHMT1, SHMT2, SIDT2, SIGLEC1, SKA1, SKP2, SLBP, SLC11A1, SLC13A4, SLC15A3, SLC16A2, SLC18A1, SLC1A4, SLC22A17, SLC25A34, SLC27A1, SLC30A1, SLC37A2, SLC38A12, SLC38A2, SLC39A13, SLC39A2, SLC41A2, SLC41A3, SLC4A8, SLC66A3, SLC67A1, SLC6A15, SLC7A1, SLC7A11, SLC9D1, SLCO3A1, SLF2, SMC1A, SMC2, SMC3, SMC4, SMC6, SMPDL3A, SNAP47, SNRPD1, SNTA1, SOBP, SOD3, SOX11, SP100, SPAG5, SPARC, SPARCL1, SPC24, SPC25, SPDL1, SPHK1, SPI1, SPP1, SPRED3, SPSB2, SQLE, SREBF2, SRSF7, SSB, ST3GAL1, ST6GALNAC3, STAC2, STAP2, STAT1, STEAP3, STIL, STMN1, STOM, SULF2, SUPT16H, SVOP, SYK, SYNCRIP, SYNPO, TACC3, TAF15, TAF1D, TAGLN, TAP1, TAP2, TAPBP, TBC1D10A, TCAF2, TCF7, TCN2, TCOF1, TCTA, TEAD3, TEC, TENM4, TENT5A, TET3, TFAP4, TFRC, TGFB2, TGFBI, THBS1, THBS2, THNSL2, THRSP, TIMP1, TIMP4, TIPIN, TK1, TMCC3, TMEM116, TMEM119, TMEM140, TMEM150A, TMEM154, TMEM176A, TMEM176B, TMEM179, TMEM184A, TMEM229B, TMEM278, TMEM40, TMEM53, TMEM86A, TMOD1, TMPO, TNFRSF11B, TNFRSF1B, TNFRSF21, TNFRSF9, TNS1, TOP2A, TOPBP1, TPR, TRAIP, TREM2, TRIB3, TRIM21, TRIM25, TRIM59, TRIM7, TRIP13, TRMT10C, TROAP, TSPAN17, TSPAN2, TTBK1, TTK, TUBB2A, TXNDC12, TYMS, UBA7, UBE2C, UCHL5, UHRF1, URB1, USP1, USP18, USP2, USP37, UTP14C, VAMP5, VIM, VMAC, VRK1, VWA5A, WDFY4, WDHD1, WDR76, WDR90, WFDC13, WFDC3, WNT4, XAF1, XDH, YDJC, YPEL3, YPEL5, ZBP1, ZBTB4, ZBTB42, ZCCHC24, ZDHHC1, ZNFX1, ZPLD1, ZSCAN2, ZWILCH

Column: 12885_2016_2597_MOESM6_ESM.xlsx-Table_S5C-Unnamed_1
Genes (50): A2M, ABR, ACOD1, ANGPT1, ARRB2, BCL6, CCR1, CCR2, CD300A, CD55, CLEC2D, COL3A1, CR2, CTLA4, DHX58, FCGR2B, FCRLB, GPX1, HLX, HMOX1, IL13RA2, IL27RA, IL2RA, IL33, IL33R, IL4R, IL7R, INPP5D, IRAK3, IRF1, JAK3, LGALS3, LYN, MASP1, NLRX1, NOD2, NR1H3, PGLYRP1, PGLYRP2, PPARG, PTPN6, PTPRC, SAMSN1, SERPING1, SPN, STAT6, TGFB1, TNF, TNFAIP3, TRAFD1

Column: 12885_2016_2597_MOESM6_ESM.xlsx-Table_S5D-Unnamed_1
Genes (5): ANGPT1, HMOX1, IL33, IL33R, MASP1

Column: 12885_2016_2597_MOESM6_ESM.xlsx-Table_S5E-Unnamed_1
Genes (15): BST2, CCR2, DHX58, FCGR2B, IL4R, IL7R, INPP5D, JAK3, LGALS3, MASP1, NLRX1, SERPING1, TAP1, TAP2, TGFB2

Column: 12885_2016_2597_MOESM6_ESM.xlsx-Table_S5F-Unnamed_1
Genes (63): A2M, ABR, ACOD1, ADAR, ALOX15, ANGPT1, APOA2, ARRB2, BCL6, BCR, BST2, CCR1, CCR2, CD300A, CD55, CLEC2D, COL3A1, CR2, CTLA4, DHX58, DUSP10, FCGR2B, FCRLB, FOXP3, GPX1, HLX, IL12B, IL13RA2, IL20RB, IL27RA, IL2RA, IL33, IL33R, IL4R, IL7R, INPP5D, IRAK3, IRF1, LGALS3, LYN, MASP1, NLRC5, NLRX1, NOD2, NR1H3, PGLYRP1, PGLYRP2, PPARG, PSMB4, PTPN6, PTPRC, SAMSN1, SERPING1, SPN, TAP1, TAP2, TGFB1, TGFB2, THOC1, TNF, TNFAIP3, TRAFD1, XCL1

Column: 12885_2016_2597_MOESM6_ESM.xlsx-Table_S5G-Unnamed_1
Genes (46): A2M, ACOD1, ALOX15, ANGPT1, ARRB2, BCR, BST2, CCR1, CCR2, CD300A, CLEC2D, COL3A1, CR2, CTLA4, DHX58, DUSP10, FCGR2B, GPX1, HMOX1, IL27RA, IL2RA, IL33R, IL4R, IL7R, INPP5D, IRF1, JAK3, LYN, MASP1, NLRC5, NOD2, NR1H3, PTPRC, SAMSN1, SERPING1, SPN, STAT6, TAP1, TAP2, TGFB1, TGFB2, TGFB3, THOC1, TNFAIP3, TRAFD1, TYRO3

Column: 12885_2016_2597_MOESM7_ESM.xlsx-Table_S7A-Unnamed_1
Genes (1090): A2M, ABCA13, ABCD1, ABI3BP, ABTB2, ACAN, ACOT6, ACP5, ACSS1, ACTR3B, ADAM19, ADAM2, ADAMDEC1, ADAMTS17, ADAMTS2, ADAMTS9, ADAP1, ADCY6, ADGRB2, ADGRB3, ADGRD1, ADGRG5, ADGRL3, ADGRV1, ADK, ADRA1B, ADRB1, AFAP1L1, AFF2, AFP, AGAP2, AGBL1, AIF1, AIF1L, AIG1, AKAP12, ALDH1A3, ALDH1L2, ALG13, ALOX15, ALPL, AMMECR1, AMOT, AMOTL2, AMPH, AMT, ANKS1B, ANKS6, APBB1, APOD, APOL6, ARAF, ARHGAP15, ARHGAP23, ARHGAP25, ARHGAP33, ARHGEF26, ARHGEF6, ARHGEF9, ARID3C, ARMCX3, ARMCX4, ARMCX6, ASPNAT, ASRGL1, ASTN1, ASXL3, ATAT1, ATCAY, ATP1A3, ATP1B2, ATP2A3, ATP6V0D2, ATP8A1, AUTS2, AXIN2, B3GALT1, B3GALT2, B3GNT5, B3GNT7, B4GALNT4, B4GALT6, BACH2, BANK1, BASP1, BATF2, BCAN, BCAS1, BCHE, BCL11B, BCL2L14, BEND4, BEX1, BEX2, BEX4, BGN, BHLHE22, BMP15, BRDT, BRINP3, BRIX1, BRSK1, BRSK2, BST2, BTBD17, C1QL1, C1QTNF3, C1S, C3, C4B, C7, CACNA1B, CACNA1G, CACNG4, CACNG5, CACNG7, CADM2, CADPS, CAMKV, CAMSAP2, CAPN5, CARMIL1, CASK, CASKIN1, CASP1, CBS, CBX5, CCDC134, CCDC30, CCDC8, CCDC80, CCDC88B, CCDC92, CCL11, CCL17, CCL24, CCL5, CCL8, CCN4, CCN5, CCND1, CCND3, CCR2, CD274, CD3D, CD3E, CD3G, CD4, CD6, CD74, CD83, CD8A, CDC14A, CDC20, CDC42EP1, CDH10, CDH11, CDH18, CDH6, CDK16, CDK5, CDKL5, CDKN1C, CDKN2A, CDKN2B, CDON, CERCAM, CERKL, CFB, CHADL, CHD7, CHDH, CHL1, CHN1, CHN2, CHPF2, CHRDL1, CHRM4, CHRNA4, CHST3, CIITA, CISH, CLCN5, CLDN11, CLDN9, CLEC7A, CLINT1, CLIP3, CLU, CMPK2, CNKSR3, CNMD, CNP, CNTD1, CNTN1, CNTN6, COBL, COCH, COL11A1, COL11A2, COL12A1, COL14A1, COL1A1, COL1A2, COL20A1, COL22A1, COL27A1, COL28A1, COL2A1, COL4A3, COL4A5, COL5A2, COL6A3, COL6A5, COL9A1, COL9A2, COL9A3, CORO2A, COX6B2, CPAP, CPM, CPNE7, CPQ, CPXM1, CPXM2, CR2, CREG2, CRISPLD2, CSPG4, CSPG5, CSRNP1, CTHRC1, CTLA4, CTSH, CTSS, CUL9, CX3CR1, CXADR, CXCL10, CXCL16, CXCL9, CXCR6, CXXC4, CYFIP2, CYP7B1, CYSLTR2, CYTIP, CYTL1, DACH2, DACT1, DCC, DCHS1, DCLK2, DDHD1, DDR1, DDX60, DENND3, DENND6B, DEPDC7, DGKA, DGKQ, DHH, DHX58, DIO2, DLEU7, DLG3, DLL3, DMD, DMRTA1, DNAH1, DNAJB5, DNAJC21, DNASE1L3, DNM3, DNMBP, DOCK8, DOK7, DPP6, DPPA4, DRAM1, DTX1, DTX3L, DUSP15, DUSP16, DUSP8, EBF4, ECHDC2, EFCAB3, EFS, EGFLAM, EGR1, EGR2, ELAVL2, ELFN2, ELOVL4, EML5, ENPP1, ENPP3, EPCAM, EPHB2, EPHB3, EPHX4, EPSTI1, ERBB3, ERFE, ESYT3, EYA4, F3, F7, FA2H, FAAH, FAIM2, FAM13C, FAM161A, FAM171B, FAM181B, FAM89A, FANCB, FBLN2, FBN1, FBN2, FBXO2, FBXO32, FBXO4, FBXO7, FCGR1A, FCHO1, FCHSD2, FGD2, FGFR3, FGFRL1, FGL2, FIGN, FLRT1, FMN2, FNDC1, FNDC4, FOS, FOXL2, FOXRED2, FRS3, FRY, FSCN1, FSD1, FST, FYN, FZD2, FZD3, GAL3ST1, GALE, GALNT10, GALNT12, GAP43, GAREM2, GATA3, GATM, GBP1, GBP2, GBP3, GBP4, GBP5, GBP6, GBP7, GCA, GDF15, GEMIN8, GFPT2, GFRA1, GGCT, GJB1, GJC3, GLDC, GLIS3, GLTP, GNPTAB, GOLPH3, GPAT2, GPM6B, GPR155, GPR156, GPR17, GPR171, GPR173, GPR176, GPR25, GPR37L1, GPR65, GPRASP1, GPRASP2, GPSM1, GPT2, GPX7, GRB14, GRB7, GREM2, GRHL2, GRIA3, GRIK3, GRIP1, GRK3, GRK4, GRTP1, GSAP, GSPT2, GSTK1, GSX2, GTSF1, GZMA, H1-10, HAS2, HCFC2, HDAC6, HDX, HEBP1, HECTD2, HERC3, HERC6, HES3, HHLA1, HIF3A, HIP1R, HMMR, HMX3, HOOK1, HOXA4, HOXC10, HR, HRH2, HRK, HS6ST2, HSD11B1, HSH2D, HTRA3, HTT, HYLS1, ICAM1, ICOS, ID3, IFI35, IFI44, IFIH1, IFIT1, IFIT3, IGDCC4, IGF1, IGF2, IGF2BP3, IGFBP5, IGSF10, IGSF21, IGSF9B, IKZF3, IKZF4, IL10RA, IL11, IL12RB1, IL15, IL17D, IL17RB, IL18BP, IL18R1, IL27RA, IL2RA, IL2RB, IL7R, IMPG1, INPP1, INPP4A, INSL6, INSRR, INTS6L, IPCEF1, IQSEC2, IRAG2, IRF1, IRF6, IRF7, IRF8, IRF9, IRGM, IRS4, IRX6, ISG15, ITGA4, ITGA8, ITGAL, ITGAX, ITGB4, ITGB8, ITGBL1, ITIH2, ITIH5, ITK, ITM2A, ITPR2, ITPRID1, JAG1, JAK2, JAKMIP2, JAM3, JAML, JCHAIN, JRK, KANK1, KCNA6, KCNC3, KCNIP3, KCNJ10, KCNK2, KDELR3, KDM2B, KIF13B, KIF18A, KIF19, KIF1A, KIF5A, KIF5C, KIT, KLC3, KLF8, KLHL1, KLHL15, KLK8, KLRK1, KMO, KMT2C, KY, LAG3, LAIR1, LARP6, LBP, LCK, LCORL, LCTL, LGI3, LHFPL2, LHFPL3, LIFR, LIMS2, LINGO3, LMBRD2, LMTK1, LMTK3, LOX, LOXL1, LPAR2, LPAR4, LPL, LRCH2, LRP11, LRP4, LRRC15, LRRC8B, LRRTM2, LRRTM3, LTB, LTK, LY6E, LY6S, LY86, LYPD6, LYSMD2, MACC1, MAG, MAGEB18, MAGED2, MAGEE1, MAGEH1, MAL, MAMLD1, MAP1A, MAP3K15, MAP6, MAPK10, MAPK4, MAPK8, MAPT, MARK1, MATK, MCAM, MCTP2, MED12, MEGF9, MEX3B, MFAP2, MFAP5, MFSD2A, MID1, MID2, MIDN, MKRN3, MLLT11, MLXIPL, MMD2, MMP13, MMP15, MMP16, MMP17, MMP2, MOG, MORC4, MOXD1, MPPED2, MRC2, MSI1, MSL3, MSRB3, MT3, MTM1, MTMR12, MTMR7, MTSS2, MTUS1, MX1, MX2, MYB, MYBL1, MYCL, MYH14, MYO16, MYO5B, MYO7B, MYT1, N4BP2, NACAD, NALCN, NANOS1, NAV3, NCALD, NCAM1, NCAM2, NCAN, NEB, NEBL, NEDD9, NELL2, NETO1, NEURL1B, NFE2L3, NGFR, NHS, NHSL1, NIPBL, NKAIN2, NKAIN4, NKD2, NKG7, NKX2-2, NLGN3, NLRC5, NMI, NMNAT2, NOD1, NOL3, NOS1, NOTCH1, NOVA1, NPAS3, NPR1, NPR2, NR2F6, NTRK1, NTS, NUP155, NYNRIN, OAS2, OAS3, OASL, OC90, OFD1, OGT, OLFML3, OLIG1, OLIG2, OMG, ONECUT2, OPALIN, OPCML, OSBP2, OSGIN2, OSMR, OSR2, OTOF, OXR1, P2RX7, P2RY1, P2RY10, PAG1, PAK1, PAK3, PAPSS2, PARD3B, PARP10, PARP11, PARP12, PARP14, PARP9, PAXBP1, PCBD1, PCDH10, PCDH15, PCDH17, PCDH18, PCDHGA6, PCLO, PCMT1, PCSK1N, PCSK5, PCYT1B, PDCD1LG2, PDE9A, PDXP, PDZD2, PDZD4, PDZRN4, PEG3, PGAP1, PGM3, PGM5, PHACTR1, PHETA2, PHF8, PHKA1, PHLDA2, PHLDB1, PIEZO2, PIGZ, PKNOX2, PLA2G2F, PLAC8, PLAT, PLBD1, PLCB1, PLCD1, PLCH1, PLCXD3, PLEKHA4, PLEKHA6, PLEKHA7, PLEKHB1, PLLP, PLP1, PLPP3, PLXDC2, PLXNB3, PMEPA1, PNMA3, PNMA5, PNMA8B, PNPLA2, PODN, POLA1, POLQ, POLR2L, POLR3K, POSTN, POU3F2, POU3F3, POU4F1, PPFIA2, PPFIA4, PPP1R14C, PPP1R16B, PPP1R3C, PPP2R2B, PPP4R4, PPP6R2, PRDM1, PREX1, PRKD1, PROM2, PROS1, PROX1, PRPH, PRPS2, PRPSAP2, PRR5L, PSMB10, PSMB8, PSMB9, PSME1, PSME2, PSTPIP2, PTPN13, PTPRC, PTPRF, PTPRU, PTPRZ1, PTTG1, PYHIN1, QPCT, RAB19, RAB2B, RAB39B, RAB9A, RAB9B, RAD1, RAD54B, RALGPS1, RALGPS2, RAMP1, RAP1GAP, RAPGEFL1, RASGRF1, RASGRP1, RASL10A, RASL11A, RASL12, RBAK, RBM12B, RCN3, RCOR2, RECQL4, REEP1, RELN, REPIN1, REPS2, RFFL, RFLNA, RFX6, RGS2, RGS9, RHPN2, RICTOR, RIGI, RIMKLA, RIPK2, RLBP1, RNF122, RNF144A, RNF183, RNF19B, RORB, RPRM, RPS6KL1, RRAGB, RTL1, RTL3, RTL5, RTL9, RTN1, RTP4, S100A16, SALL3, SCAMP5, SCML2, SCN7A, SCRG1, SDC3, SEC14L5, SEC16B, SEC24A, SEMA3D, SEMA3E, SEMA4A, SEMA4D, SEMA4G, SEMA6A, SEPTIN3, SEPTIN4, SEPTIN5, SERINC5, SERPINE2, SERPING1, SERPINI1, SFMBT2, SFRP1, SGCZ, SH2D2A, SHC3, SHD, SHF, SHISA7, SHROOM3, SHROOM4, SLA, SLAMF7, SLAMF8, SLC15A2, SLC16A2, SLC1A1, SLC1A3, SLC22A17, SLC26A2, SLC27A6, SLC2A12, SLC2A13, SLC35F3, SLC38A3, SLC39A4, SLC47A1, SLC47A2, SLC5A1, SLC5A8, SLC6A9, SLC7A2, SLC8A3, SLFN5, SLIT3, SLITRK3, SLITRK5, SLITRK6, SMAD9, SMOC1, SNCAIP, SNPH, SNX22, SNX30, SNX32, SORL1, SOX2, SOX6, SOX8, SP100, SP110, SP140, SPATA13, SPATS2L, SPECC1, SPIN4, SPINT1, SPON1, SPRY1, SPTBN4, SRPK2, SRPK3, SS18, STARD13, STAT1, STAT2, STK32A, STK32C, STON2, STRC, STX1B, STX3, SULF1, SULF2, SUV39H2, SVEP1, SVIP, SYBU, SYCE2, SYN2, SYNGR3, SYNPR, SYT1, SYT11, SYT6, TAB1, TAF1, TAF5, TAFA2, TAFA4, TAMALIN, TANC2, TAP1, TAP2, TAPBPL, TBC1D31, TBX1, TCAF1, TCF12, TCN1, TCP11L2, TDRD7, TESC, TEX15, TFCP2L1, TFPI2, TGFA, THY1, TIMP1, TIMP3, TIMP4, TLE2, TLE6, TLX3, TM6SF1, TMC7, TMCC3, TMEFF1, TMEFF2, TMEM108, TMEM151A, TMEM169, TMEM178A, TMEM200A, TMEM278, TMEM35A, TMEM63B, TMEM67, TMEM71, TMEM74, TMOD2, TMPRSS11F, TMPRSS5, TNC, TNFAIP6, TNFRSF13C, TNFRSF19, TNFSF10, TNIK, TNIP2, TNR, TOR3A, TOX, TPBG, TPPP, TPPP3, TRAFD1, TRAPPC2, TRIM21, TRIM6, TRIM66, TRIM67, TRIO, TRO, TROAP, TRPM2, TRPM5, TRPV4, TSPAN13, TSPAN15, TSPAN2, TSPAN7, TSPYL2, TSPYL4, TSPYL5, TTC39A, TTC9, TTYH1, TUB, TUBA1A, TUBB2A, TUBB2B, TUBB4A, TUBE1, TULP4, TVP23A, TXLNG, TXNDC16, UBA7, UBD, UBQLN2, UBXN10, UCHL1, UGDH, UNC13D, UNC80, USP18, USP44, USP51, USP54, UST, VAMP1, VASH1, VAV3, VDR, VEGFA, VGF, VLDLR, VOPP1, WASF3, WDR13, WDR31, WDR70, WFDC13, WNT4, WSCD1, XAF1, XK, XYLT1, YPEL4, YY2, ZBP1, ZBTB38, ZCCHC12, ZCCHC18, ZFHX2, ZFHX4, ZFP57, ZFR2, ZMAT1, ZMYM3, ZMYND15, ZRSR2, ZSCAN18, ZSWIM6, ZXDA

Column: 12885_2016_2597_MOESM7_ESM.xlsx-Table_S7B-Unnamed_1
Genes (394): ABCB9, ABHD5, ABL1, ABLIM1, ACAA2, ACER2, ACTN1, ADGRA2, ADGRG1, ADI1, ADIPOR2, ADM, ADPRH, AEBP1, AFAP1, AFMID, AGPAT2, AIP, AJUBA, AK3, AKAP6, AKAP7, ALDH2, ALDH9A1, AMDHD2, AMOTL1, ANGPT2, ANKRD1, ANKRD9, ANXA11, ANXA5, APLN, APOLD1, ARF6, ARHGAP29, ARHGAP42, ARHGAP9, ARHGDIB, ARL6, ARPC2, ARSA, ARSG, ASL, ATF6, ATP11A, ATXN7L1, AVPI1, B3GNT3, B4GALT7, BAIAP2L1, BCAR1, BEND6, BHLHE41, BSN, BTBD6, CALM1, CAVIN2, CD44, CDC42EP4, CDCA7L, CDKL2, CENPB, CFL1, CHCHD6, CHD3, CHMP1A, CITED2, CLIP1, CLVS1, CMC1, CNNM1, COG2, COG5, COMT, CRIM1, CROCC, CUX1, CYBA, CYP2U1, DAGLA, DDX19B, DEF6, DEPTOR, DIXDC1, DLC1, DLG5, DOCK11, DPP7, DRAP1, DUSP18, DUSP4, DYNC2I2, DYNLT2B, ECHDC3, EGFL7, EHBP1L1, EIF4EBP1, EIF6, ELK3, ELOC, EMB, ENG, ENO3, EPDR1, ERCC3, ESPNL, ETS1, EVA1B, EYA1, FAH, FAHD1, FAM89B, FANCA, FASTKD1, FBXL17, FBXL2, FDX1, FKBP5, FMN1, FMNL2, FRK, FTH1, FZD6, GALC, GAMT, GATB, GCNT2, GET1, GJC1, GMDS, GNAI2, GNB1L, GPC1, GPR137B, GPSM3, GPX4, GPX8, GSS, GSTA4, GSTM1, GSTM2, GSTP1, GSTZ1, GULP1, GXYLT2, GYPC, H1-2, H2AJ, H2BC21, H4C9, HADH, HCFC1R1, HDGF, HHIPL1, HILPDA, HK1, HK2, HLCS, HMOX1, HNRNPA0, HOGA1, HOXA11, HPSE, HS1BP3, HTATIP2, HTRA2, HYAL1, HYAL2, IFITM2, IFT122, IGF2BP1, IGF2R, IGFBP4, IL3RA, IPMK, ISYNA1, IVD, JMJD8, KANK2, KCNAB2, KCNQ5, KIAA1217, KIF1C, KIRREL1, KLC1, KLC2, KRT80, LAMA5, LAMP1, LAMTOR2, LCLAT1, LCMT2, LDAF1, LDLRAP1, LEKR1, LEMD2, LIN28B, LIPA, LMNA, LMO1, LMO7, LRP5, LRPPRC, LXN, MAP2K6, MBNL3, MCRIP2, MECOM, MEF2D, METTL21A, METTL27, MGAT2, MGAT4B, MGST3, MICALL2, MICU1, MINDY4, MMP14, MOGS, MR1, MRPL14, MRPS6, MRTFB, MTCH1, MYG1, MYO1B, MYO1E, NABP1, NAGK, NAGPA, NCEH1, NDRG1, NDUFV1, NEK6, NENF, NEURL2, NFE2L2, NIBAN1, NMNAT3, NR2F2, NR2F6, NRP2, NTAN1, NUDT8, OSBPL3, OSBPL5, OSGIN1, PACS1, PAFAH2, PALM2AKAP2, PAQR7, PARK7, PARVA, PARVB, PAWR, PAX3, PEAR1, PEG10, PEX6, PFN1, PGAM1, PGBD5, PGD, PGLS, PHLDB2, PIEZO1, PLEKHB2, PLEKHG3, PLXNA1, PNMA2, PON3, PRDX6, PRELID1, PRKAR2B, PRODH, PTER, PTGR2, PTPRK, PTPRM, RAB11FIP1, RABL3, RAPGEF3, RAPGEF4, RBM19, RBM20, RBPMS, RBPMS2, RDH14, RETSAT, RIN3, RIOX2, RPL24, RPL35A, RPL36, RPLP1, RPS6KA2, RPSA, RREB1, RSU1, RUSC2, RXRA, SACK1H, SCARF2, SCN8A, SCRN2, SCYL1, SDC4, SDHA, SDK1, SELENBP1, SEMA6B, SH3BGRL2, SH3BP5, SH3GLB2, SH3PXD2B, SHC1, SHCBP1, SIAE, SIK1, SIPA1L3, SLC16A1, SLC39A10, SLC46A1, SLC48A1, SLC67A2, SLC9A9, SMG5, SMO, SMYD5, SNX6, SOX5, SOX9, SPG21, SPIRE2, SPR, SPTLC2, SRF, ST3GAL1, ST6GAL1, ST6GALNAC6, STEAP3, STN1, STON1, SUMF1, SYNE2, TATDN2, TBC1D2, TBKBP1, TCF7L1, TEAD2, TECPR1, TES, TEX2, THAP4, TIMP2, TJP2, TLN2, TM4SF1, TMEM134, TMEM144, TMEM218, TMEM223, TMEM237, TNFAIP2, TPCN1, TPM3, TRADD, TRAPPC12, TRAPPC6A, TRMT10A, TRMT61B, TSPAN17, TSPAN9, TTC12, TUBA4A, TXNRD2, TXNRD3, UAP1L1, UBXN2A, UROD, VAMP8, VAT1, VCL, VEGFB, VTI1A, WDR35, WDR89, WLS, WWTR1, YBX3, ZFP36L1, ZFPM1, ZFYVE21, ZHX2
